Gene lists read by software from the paper's tables and supplementary files (Rummagene). Names were converted to human gene symbols, whatever the organism studied; row order is not kept.

Genes (5): PRKDC, CNBP, HNRNPA1, ATR, HNF4A
Column: 12985_2026_3132_MOESM1_ESM.pdf-3-siRNA

Paper: PMC13589349
